Gene lists read by software from the paper's tables and supplementary files (Rummagene). Names were converted to human gene symbols, whatever the organism studied; row order is not kept.

Genes (11): CMPK1, ELAPOR1, ESRP1, FAM107A, FGFR2, OR51E2, SERPINB5, SYNM, THSD4, TSPAN1, UAP1
Column: APM-129-204.nxml--Gene
Caption: of Uropathology grade of the tumour, final pT‐category and R‐status) confirmed 11 of these **2**  Evaluation of the prognostic role of 11 selected genes (mRNA expression, TCGA cohort) in univariate and multivariate Cox regression analyses with inclusion of clinicopathological variables (endpoint: biochemical recurrence) for further validation95% CICMPK1ESRP1 2KIAA1324 2OR51E2TSPAN1 2UAP1FAM107ASERPINB5SYNMTHSD4FGFR2

Paper: PMC7986212
